Paper: PMC9470881
Gene lists read by software from the paper's tables and supplementary files (Rummagene). Names were converted to human gene symbols, whatever the organism studied; row order is not kept.

Column: Table1.DOCX-1-Genes
Caption: Click here for additional data file
Genes (33): AIM2, CASP1, CASP3, CASP4, CASP5, CASP6, CASP8, CASP9, ELANE, GPX4, GSDMA, GSDMB, GSDMC, GSDMD, GSDME, IL18, IL1B, IL6, NLRC4, NLRP1, NLRP2, NLRP3, NLRP6, NLRP7, NOD1, NOD2, PJVK, PLCG1, PRKACA, PYCARD, SCAF11, TIRAP, TNF
